Paper: PMC2696030
Source: Rummagene, which extracts columns of genes from supplementary tables. Genes are given as human symbols even where the study used another organism, and not in the table's order.

Column: v1.xml-TABLE_2-Gene_symbol
Genes (48): HMGB2, TMPRSS2, CORO1C, ENAH, IL11, BNC1, GREM1, GEM, TNFAIP1, EIF2AK3, PTPRR, KRT34, DUSP4, DUSP5, HERC4, LAMA3, IL6, NAMPT, DCLK1, PTGS2, IER3, ZNF165, FGD6, AKAP12, DKK1, SERPINE1, TXNIP, TRIB1, CXCL8, NR3C1, TRIB3, CD44, HBEGF, SCHIP1, SLC20A2, DUSP14, EGR1, LIF, DNAJB9, DUSP1, NFKBIZ, NR4A1, SLC35G2, AREG, NR4A2, CD55, ACSL4, RCAN1
